Source: Rummagene, which extracts columns of genes from supplementary tables. Genes are given as human symbols even where the study used another organism, and not in the table's order.

Genes (8): MID2, SAMHD1, CCDC167, PIAS4, TNMD, PEAR1, NDRG4, RCAN1
Column: 12903_2024_Article_4837.nxml-Table_1-Exposure; 12903_2024_Article_4837.nxml-Table_2-Exposure; 12903_2024_Article_4837.nxml-Table_3-Exposure; 12903_2024_Article_4837.nxml-Table_4-Exposure; 12903_2024_4837_MOESM1_ESM.docx-0-Exposure

Paper: PMC11382374
